Paper: PMC3059097
Gene lists read by software from the paper's tables and supplementary files (Rummagene). Names were converted to human gene symbols, whatever the organism studied; row order is not kept.

Column: v1.xml-Table_3-Unnamed_0
Genes (5): DPYD, NME1, OGT, UMPS, XYLT2
